Paper: PMC12751804
Source: Rummagene, which extracts columns of genes from supplementary tables. Genes are given as human symbols even where the study used another organism, and not in the table's order.

Column: 12916_2025_4527_MOESM1_ESM.xlsx-ST4-Supplementary_Table_4_Full_Colocalization_results; 12916_2025_4527_MOESM1_ESM.xlsx-ST5-Supplementary_Table_5_MR_and_colocalization_results_shown_together
Genes (182): LEMD2 RHOC REST ERAP1 SLC35D4 TYK2 KLRG1 GIT1 ARHGAP27 MGAT4A IL6ST NTN5 TMEM170A NSL1 ABT1 LIF NAA38 SIGLEC14 HOXA2 RGS1 LACTB TNFRSF11B FDFT1 RASGRP1 PLEKHM1 MTMR3 BTN2A1 SH3BGRL3 NFKB1 ICAM1 NFATC2IP UQCR10 SLC22A4 PTGER4 INPP5B TAGLN KCTD11 ITGB7 SLC25A26 VAMP1 HHEX PIK3R3 SPAG1 IL7R NSF GPBP1L1 SLC22A5 C1orf122 DOK6 PHLPP2 ARL17B ORMDL3 PTPN22 CTLA4 TUFM SF3A3 P4HA2 TNNI2 MAPKAPK5 DCLRE1B SESN1 P2RY12 RMI2 PHTF1 TMPRSS3 UTP11 TMEM116 VEGFB C11orf21 SERPINB6 ATXN2L VSIR PDGFB CLECL1 CLEC2D UQCC2 ARPC3 NEU4 LZTFL1 KANSL1 MKRN2 CYB5D2 PHACTR4 CCDC88B ELL IL27 ANKRD16 GPATCH4 SGF29 FAM216A LRRC37A2 AHI1 SIRPG SPNS1 CLN3 APOBR BATF3 BTN3A1 SIRPD ATXN2 AFF3 AP4B1 ZSCAN26 SSBP4 FARP2 IKZF1 DDX59 ZGLP1 LRRC37A GSDMB IKZF3 ACAP1 ST7L SLC25A29 NPIPB8 GPN3 STIM2 PDE4A H4C6 ASCC2 FHL3 OSM UBASH3A RPS26 ERI1 BCL2L15 FKRP H2BC12 SUOX CD28 CLNK M6PR ZNF217 SULT1A1 H1-3 CUTA LSP1 HOXA5 SEPTIN2 C1orf216 YRDC ZEB1 SYNGR1 ANKRD55 TTC24 CCDC7 RGS14 CEP44 ZSCAN12 CD33 DEF6 EIF5A CENPW VPS29 CTSH UBE2G1 BACH2 ZPBP2 DEXI SKAP2 EED H2BC8 SKAP1 TMEM80 BTN3A2 ADARB2 ALDH2 BAK1 PRKD2 NAA25 SESN3 ADCY3 THEMIS PRMT7 CARMIL1 LRRC25 H3C6 PLEKHA1 CFDP1 ERP29 IKZF4 BTN2A2

Column: 12916_2025_4527_MOESM1_ESM.xlsx-ST4-Unnamed_1
Genes (181): MAPKAPK5 BTN2A1 PRMT7 SPNS1 SERPINB6 CYB5D2 RHOC ERAP1 AFF3 LZTFL1 NFATC2IP ITGB7 FKRP M6PR BTN3A2 ANKRD55 CTLA4 APOBR LIF PDE4A RGS14 ARL17B LEMD2 GPN3 EIF5A REST CLNK IKZF3 ADARB2 SPAG1 PHACTR4 TYK2 ZSCAN12 FAM216A TUFM TNFRSF11B SLC22A5 DEXI SEPTIN2 C11orf21 SYNGR1 FHL3 LRRC37A H4C6 TMEM80 CEP44 SUOX IL7R SH3BGRL3 SSBP4 TMPRSS3 CD33 SLC25A26 UQCR10 ELL NSL1 UBE2G1 CFDP1 RPS26 GPATCH4 PTGER4 SLC22A4 CENPW NTN5 BCL2L15 ERP29 SIGLEC14 TTC24 KCTD11 BTN3A1 SGF29 CLEC2D ZPBP2 H2BC8 DEF6 LRRC25 CD28 VAMP1 MKRN2 ARHGAP27 PLEKHA1 NFKB1 RMI2 C1orf122 ACAP1 CARMIL1 PTPN22 IKZF4 GPBP1L1 H1-3 DDX59 MTMR3 UQCC2 IKZF1 TMEM116 VPS29 SULT1A1 AP4B1 AHI1 FARP2 HOXA5 PDGFB SIRPG UBASH3A INPP5B BACH2 HHEX KANSL1 P2RY12 VEGFB EED SF3A3 ORMDL3 SIRPD PHLPP2 LSP1 IL27 NSF NAA38 YRDC NPIPB8 TNNI2 KLRG1 ABT1 SKAP2 RASGRP1 ZEB1 THEMIS PRKD2 LACTB STIM2 ANKRD16 VSIR ICAM1 CCDC7 ATXN2L DCLRE1B PIK3R3 RGS1 SLC35D4 GIT1 H2BC12 TAGLN H3C6 ASCC2 P4HA2 CLN3 ATXN2 SESN3 ARPC3 SESN1 CCDC88B DOK6 C1orf216 BAK1 ST7L MGAT4A SLC25A29 BTN2A2 NAA25 ERI1 PLEKHM1 PHTF1 FDFT1 OSM ZSCAN26 TMEM170A ADCY3 GSDMB SKAP1 ZGLP1 CTSH NEU4 BATF3 ZNF217 UTP11 ALDH2 CUTA IL6ST LRRC37A2 HOXA2

Column: 12916_2025_4527_MOESM1_ESM.xlsx-ST6-Supplementary_Table_6_Region_and_novelty_of_unique_genes_passed_MR_and_colocalization_thresholds
Genes (96): NAA25 SSBP4 PHLPP2 TMEM116 RHOC ACAP1 PLEKHA1 ARHGAP27 SESN3 IL27 ZPBP2 ABT1 MTMR3 BTN2A2 CLN3 SLC25A29 SULT1A1 THEMIS AP4B1 CCDC88B LRRC37A MGAT4A C1orf122 TUFM CLEC2D UBASH3A SLC22A4 ARL17B LRRC37A2 NAA38 GPATCH4 SF3A3 RGS14 IKZF4 GSDMB LZTFL1 KCTD11 DOK6 KANSL1 RASGRP1 MAPKAPK5 CENPW ADCY3 KLRG1 CTSH ORMDL3 VSIR FKRP LEMD2 ITGB7 CTLA4 SKAP2 RGS1 ANKRD55 SEPTIN2 H2BC12 NFKB1 PLEKHM1 M6PR FARP2 IKZF3 TTC24 SIRPG PDGFB STIM2 SPAG1 TMEM80 P4HA2 UTP11 SUOX APOBR NPIPB8 SERPINB6 CLECL1 P2RY12 BATF3 YRDC CLNK SGF29 SLC22A5 IL6ST SYNGR1 INPP5B EED NTN5 PRKD2 REST UBE2G1 ELL PHACTR4 CD28 ST7L BACH2 ZGLP1 ZNF217 RPS26

Column: 12916_2025_4527_MOESM1_ESM.xlsx-ST7-Supplementary_Table_7_Full_PheWAS_with_colocalization_results
Genes (21): EED NAA38 LZTFL1 THEMIS SPAG1 VSIR PLEKHA1 PHACTR4 MGAT4A SERPINB6 ZNF217 NFKB1 STIM2 TMEM80 PHLPP2 REST CLNK P2RY12 SLC25A29 SESN3 RGS14

Column: 12916_2025_4527_MOESM1_ESM.xlsx-ST8-Supplementary_Table_8_MR_replication_in_African_ancestry_individuals
Genes (14): SESN3 PHACTR4 ZNF217 STIM2 PHLPP2 SPAG1 NAA38 TMEM80 PLEKHA1 RGS14 NFKB1 SERPINB6 VSIR SLC25A29
